Source: Rummagene, which extracts columns of genes from supplementary tables. Genes are given as human symbols even where the study used another organism, and not in the table's order.

Genes (50): PIK3R1, MED12, TSC1, ASXL1, PIK3CB, JAK1, NOTCH3, RNF43, NOTCH1, CHD4, ARFRP1, CTCF, PTEN, ATM, PIK3C2B, CREBBP, ESR1, CUL3, ERBB2, CCND1, HNF1A, BRCA1, PPP2R1A, FOXP1, KDM6A, FBXW7, PIK3CA, SPOP, U2AF1, MSH6, ARID1A, PTCH1, CIC, BRAF, KRAS, PRKCI, MAP3K1, SOX9, MYC, GATA2, TP53, MSH3, GATA3, AXL, NF1, MDM4, APC, BRCA2, MUTYH, NBN
Column: mmc1.docx-0-Supplemental_Table_e1_Somatic_Mutation_Summary
Caption: Supplementary data 1

Paper: PMC7689517
